Paper: PMC9989825
Source: Rummagene, which extracts columns of genes from supplementary tables. Genes are given as human symbols even where the study used another organism, and not in the table's order.

Column: mmc2.xlsx-GeneDownRegulated_Info_2h-Symbol
Caption: Table S2. STAT3 target genes downregulated by 2 h terfenadine or ebastine treatment, related to Figure 6D
Genes (180): ADGRG6, AHDC1, AJUBA, ALPK2, ALS2CL, ANKLE2, ARHGAP11B, ARID1A, ATP13A3, AXIN2, BCL2L1, BCL9L, BICD1, BMAL2, BRD1, CANT1, CAPN2, CASP4, CBR3, CCNA2, CCND1, CCNF, CDC42EP2, CDCA7, CDK6, CHST3, CISH, CLDN1, CLDN4, CLK2, CMIP, CREB5, CRIPTO, CSF1, CSGALNACT1, DDX60L, DIO2, DISC1, DNAAF2, DOCK5, DYRK2, EFHD2, EHD1, EIF4ENIF1, EPGN, ERAP2, ERF, FAM110B, FBXL14, FBXO31, FGFR1, FMN1, FNBP4, FOS, FOXF1, FOXL2, FOXQ1, G2E3, GALNT10, GATA2, GCLC, GJB3, GLIS3, GLYCTK, HHAT, HOXA10, HOXA11, HOXB4, HTR1D, IGF2BP1, IGFBP3, IL4R, IL7R, IP6K1, IPPK, IRX3, ITGB3, KCNH1, KIF18B, KLF12, KLF3, L3HYPDH, LHX2, LRIG3, LRRC8C, MAML2, MAPK4, MAST4, MBP, MEAK7, MGLL, MICAL2, MTCL1, NEIL3, NEK6, NGF, NKTR, NR2F2, NRG1, NYAP2, OSGIN1, PALM2AKAP2, PANK1, PARD6B, PDGFA, PDK4, PID1, PLCL2, PLEKHA7, PMEPA1, POU3F2, PPARGC1B, PRR5L, PTPN3, PTPRE, RAD54L2, RAI1, RELB, RIN2, RIT1, ROR1, RPTOR, RRAS2, RRS1, S100A10, S1PR1, SACK1H, SBNO2, SEMA4C, SERTAD3, SFXN5, SH2D4A, SH3TC1, SHB, SIX1, SIX2, SLC35G2, SLCO1B3, SLIT2, SMAD6, SOX17, SPOCD1, SRGAP1, SRXN1, SSH2, ST3GAL1, STAMBPL1, TBC1D2, TEAD4, TENM2, TJP2, TLX3, TMCC1, TMEM177, TMEM201, TNIP3, TOB1, TRAF2, TRAF3, TRIO, TSKU, TTC4, TUBA1C, TXNIP, TXNRD1, UBASH3B, UBE2O, WNT5A, WNT7B, WTIP, WWC1, YTHDF1, ZC3H3, ZCCHC2, ZNF280B, ZNF354B, ZNF462, ZNF503, ZNF709, ZNF778

Column: mmc4.xlsx-GeneDownRegulated_STAT3KO_Terf-Symbol
Caption: Table S4. STAT3 target genes downregulated by terfenadine treatment but not by STAT3 depletion, related to Figures 6D and S5C
Genes (730): AARS1, ABHD5, ABI3BP, ABTB1, ACOT11, ACTA2, ACY1, ADA, ADAM11, ADAM23, ADAMTS10, ADAMTS6, ADAMTSL4, ADAP1, ADCK2, ADCY7, ADGRG6, ADGRL1, ADM, ADM2, ADORA1, AFAP1L1, AFF3, AGBL1, AGPS, AHI1, AHR, AIG1, AK7, AKAP12, AKAP6, AKAP7, ALDH1B1, ALPL, ALS2CL, AMIGO2, AMN1, AMPD3, ANK2, ANKFN1, ANKRD12, ANXA10, APOBEC3B, AQP1, ARAP2, ARAP3, ARGLU1, ARHGAP26, ARHGAP29, ARHGAP42, ARHGEF3, ARID5B, ARK2C, ARNT2, ARRDC2, ASAP3, ASNS, ASS1, ATP6V1E2, ATP8A1, AUTS2, B3GALNT1, B4GALNT3, B4GALNT4, B4GALT4, BACH2, BARX1, BBC3, BCHE, BCL3, BDNF, BEST1, BHLHE40, BHLHE41, BID, BLOC1S5, BMAL2, BRSK1, CAB39, CACNA1D, CACNA1E, CACNB4, CADPS2, CALHM2, CAMK4, CAND2, CARD10, CASP4, CASZ1, CAV1, CAV2, CBR4, CCDC169, CCDC185, CCDC69, CCDC85A, CCN2, CCNO, CD180, CD274, CD83, CDC42EP2, CDCA7, CDH12, CDH26, CDH6, CDK18, CEBPA, CELF4, CENPH, CEP112, CERS4, CETN3, CFAP58, CFAP91, CGA, CGGBP1, CHAC1, CHL1, CHN2, CHRD, CHST2, CIITA, CISH, CITED2, CLDN1, CLDN4, CLU, CLYBL, CMKLR1, CNN2, CNOT6L, COBL, COL16A1, COL4A6, COL6A1, COQ3, COX6C, CRACD, CREB5, CRELD2, CRISPLD2, CSDC2, CSF1, CSGALNACT1, CSRNP1, CTNNAL1, CTNNBIP1, CTNND1, CTNND2, CTSZ, CTTNBP2, CXCL2, CXCR4, CYB5B, CYB5R2, DAPK2, DCLK1, DDAH1, DDIT3, DENND1A, DENND2B, DENND6B, DERA, DGKI, DHRS7, DIO2, DIP2C, DISC1, DLX3, DNAH14, DNAJC1, DNER, DUSP14, DUSP2, DUSP4, DUSP5, DZIP3, ECEL1, ECHDC3, EED, EEIG1, EEIG2, EFCAB11, EFEMP2, EFNA2, EGFL7, EGR1, EGR3, EHD1, ELK3, ELL2, EMB, EML1, EML2, EML6, ENC1, ENO2, EPB41L4B, EPGN, EPHA2, EPHA6, EPHA7, EPHB6, EPHX1, EPPK1, EPSTI1, ERBB4, ESYT3, ETS1, EVI5L, EXD3, EXT1, EYS, F12, FA2H, FAH, FAM89A, FAS, FBF1, FBLN2, FBXL17, FBXL4, FBXO41, FCHO1, FERMT2, FGF12, FGGY, FGR, FHIT, FHOD3, FLRT3, FMN1, FMNL2, FNDC3B, FOXC2, FOXD1, FOXF1, FOXL1, FOXO1, FOXP1, FRAT2, FRK, FRMD3, FRMD6, FSD1L, FSTL4, FURIN, FZD8, G0S2, GABPB1, GABRB1, GABRG2, GAD1, GADD45B, GALNT13, GALNT3, GAP43, GATA2, GATA6, GBE1, GBGT1, GBP1, GBP2, GCH1, GCNT4, GCSH, GDF15, GFPT2, GJB3, GJC2, GLIPR1, GLYCTK, GPM6B, GPR156, GPR3, GPR37, GRAMD1A, GRAMD1C, GRID1, GSAP, GSTT2, H1-1, H3C1, H4C12, H6PD, HACE1, HAS2, HECA, HECTD2, HECW2, HHIPL1, HIVEP3, HLA-A, HLF, HMGCR, HNF4A, HOXB13, HOXB6, HOXB8, HOXB9, HOXD10, HOXD13, HOXD9, HS3ST5, HS6ST3, HSD17B12, HSF2, HSPA1L, HSPA2, HTR2C, HTRA1, ICAM1, ID1, ID2, IFFO2, IFI16, IFITM1, IFITM2, IFT57, IFT81, IGF1, IGF2BP2, IGFBPL1, IGSF3, IKZF2, IL13RA1, IL15, IL1RAP, IL36R, IL4R, IL6, IL7, IL7R, IMMP2L, INHBA, INO80C, INPP4B, IRAK3, IRX3, IRX5, ISG20, ITGA11, ITGA2, ITGB4, JAKMIP1, JMY, JPH2, JPH3, JUN, JUNB, KCNIP4, KCNJ12, KCNJ15, KCNJ6, KCNMA1, KCNU1, KDM6B, KDM7A, KDSR, KHDRBS3, KIAA0040, KIAA0232, KIF21B, KIF26A, KIFC3, KLF3, KLF4, KLF9, KLHL27, KLHL31, KLHL36, KLHL41, KLRC1, KLRG2, KLRK1, KREMEN2, KYNU, L3HYPDH, L3MBTL3, LACC1, LAMA1, LAP3, LATS2, LBH, LDLRAP1, LEPR, LFNG, LGI2, LIF, LINGO1, LIPG, LRATD1, LRGUK, LRP8, LRRC8C, LRRK1, LRRK2, LRRN2, LSAMP, LTBP4, LUZP2, LY6E, LYRM1, MAFB, MAML3, MAN1C1, MANBA, MAP10, MAP2, MAP3K8, MAPT, MAST4, MB21D2, MBNL3, MBP, MCF2L, MCL1, MDK, MEAK7, MED30, MESP2, MFSD2A, MICAL2, MICALL2, MITF, MKX, MLXIPL, MMP15, MNS1, MTCL1, MUC1, MYADM, MYB, MYO1G, MYO5C, MYRF, NABP1, NALCN, NAMPT, NCAM2, NDUFS4, NDUFV2, NEBL, NEFL, NELL2, NEO1, NETO2, NFATC1, NFATC2, NFKB1, NFKBIE, NFKBIZ, NGF, NKAIN1, NKAIN3, NMNAT3, NMUR2, NOD2, NOG, NOTUM, NOXA1, NPL, NR4A2, NREP, NRG1, NRTN, NT5M, NTNG1, NTSR1, NUPR1, NYAP2, ORAI1, OSBPL10, OSBPL6, OTUD7A, P4HA3, PALM2AKAP2, PALMD, PAQR8, PARP16, PAX6, PCDH1, PCDHGA10, PCDHGA9, PCSK1, PCSK9, PDE1C, PDGFB, PDK4, PDLIM3, PDLIM7, PDZD2, PELI3, PGAP4, PGF, PHC2, PHGDH, PID1, PIM3, PITPNC1, PITX2, PKIB, PLCG2, PLCL2, PLCXD3, PLEKHF1, PLEKHG1, PLEKHO2, PLIN1, PLK2, PLLP, PLS1, PMAIP1, PMEPA1, PNMA2, PNPLA3, PNRC2, PPP1R15B, PPP1R2, PPP2R2C, PPP2R3A, PRIM1, PRKCE, PRKCH, PRKG1, PRODH, PROS1, PRR5, PRSS16, PRSS23, PRUNE2, PTGER4, PTGR2, PTPRB, PTPRE, PTPRG, PTPRM, PTPRU, R3HDM2, RAB31, RAB3IL1, RAC2, RAPGEF2, RASEF, RASSF5, RBM47, RCN1, REEP1, RELB, RGMA, RHBDD2, RIGI, RIN2, RIPK2, RNASEL, RND3, RNF122, RNF150, RNF157, ROBO2, ROR1, RPH3AL, RTEL1, RUNDC3B, RUSC2, RYR2, S100A16, S1PR1, SALL1, SAMD4A, SATB2, SCAMP1, SCARA5, SCARB1, SCN4A, SDC3, SDC4, SDCCAG8, SDHAF3, SDK1, SEL1L3, SEMA3C, SEMA3D, SEMA4B, SEMA4C, SEMA4D, SEMA5A, SEMA5B, SERINC2, SERPINE2, SERTM1, SFMBT2, SH2B3, SH3RF3, SH3TC1, SHB, SIGIRR, SKAP1, SLC10A4, SLC12A7, SLC16A10, SLC16A5, SLC17A9, SLC29A3, SLC2A13, SLC30A1, SLC34A3, SLC38A3, SLC39A11, SLC39A8, SLC43A1, SLC44A5, SLC4A4, SLC6A2, SLC8A3, SLC9A2, SLC9A3, SLFN5, SMIM10L2B, SMO, SMOC1, SNCG, SNED1, SOCS2, SOCS3, SOWAHC, SOX4, SP8, SPATA13, SPATA6, SPEG, SPOCD1, SPOCK1, SPOCK3, SPRY2, SRSF6, ST3GAL1, ST6GAL1, STAMBPL1, STAT5A, STC2, STK33, STK38L, STX11, STX8, SUCLG2, SULF2, SYNPO, SYT13, TBC1D1, TBX15, TBX2, TBX3, TCF7, TCTN1, TESC, TET1, THBS1, TIAM1, TLE4, TLR4, TLX3, TMEM117, TMEM158, TMEM255B, TMEM54, TMEM71, TMT1A, TNFAIP1, TNFAIP3, TNFAIP8, TNFRSF11B, TNFRSF21, TNFSF11, TNFSF15, TNIK, TNIP3, TNNT1, TNS1, TNS4, TOR4A, TOX, TPK1, TPM1, TPPP3, TRA2B, TRAF1, TRANK1, TRAPPC9, TRIB1, TRIB3, TRIM2, TRIM36, TRIO, TRPM3, TSC22D2, TSPAN1, TSPAN33, TTLL11, TTLL6, TXNIP, UCHL1, ULK1, UNC5D, UPP1, USP40, VAMP1, VCL, VDR, VEGFC, VMP1, WDR72, WIPF1, WNK2, WNT2B, WNT5B, WWTR1, ZBTB7C, ZC3H12A, ZC3H12C, ZCWPW2, ZDHHC23, ZFHX4, ZFP36, ZNF214, ZNF385A, ZNF695, ZNF718, ZSWIM5

Column: mmc5.xlsx-GeneDownRegulated_STAT3KO_Eba_I-Symbol
Caption: Table S5. STAT3 target genes downregulated by ebastine treatment but not by STAT3 depletion, related to Figures 6D and S5D
Genes (746): AARS1, ABHD5, ABI3BP, ABTB1, ACAD10, ACOT11, ACSS2, ACTA2, ACY1, ADA, ADAM11, ADAM23, ADAMTS10, ADAMTS6, ADAMTSL4, ADAP1, ADCK2, ADCY7, ADGRG6, ADGRL1, ADM2, ADORA1, AFAP1L1, AFF3, AGBL1, AGPS, AHI1, AIG1, AK7, AKAP7, ALDH1B1, ALG10, ALPL, ALS2CL, AMACR, AMIGO2, AMN1, AMPD3, ANK2, ANKFN1, ANKRD12, ANXA10, APOBEC3B, AQP1, ARAP2, ARAP3, ARHGAP18, ARHGAP26, ARHGAP42, ARHGEF3, ARID5B, ARK2C, ARNT2, ARRDC2, ASAP3, ASNS, ASS1, ATP6V1E2, ATP8A1, AUTS2, B3GALNT1, B4GALNT3, B4GALNT4, B4GALT4, BACH2, BARX1, BBC3, BBS2, BBS4, BCHE, BCL3, BEST1, BHLHE40, BHLHE41, BID, BLOC1S5, BMAL2, BMPER, BRSK1, C1RL, CAB39, CACNA1D, CACNA1E, CADPS2, CALHM2, CAMK4, CARD10, CASP4, CASZ1, CAV2, CBR4, CCDC169, CCDC185, CCDC69, CCDC85A, CCN2, CCNO, CD180, CD274, CD83, CDC42EP2, CDCA7, CDH12, CDH26, CDH6, CDK18, CEBPA, CELF4, CENPH, CEP112, CERS4, CETN3, CFAP263, CFAP58, CFAP91, CGA, CGGBP1, CHAC1, CHL1, CHN2, CHRD, CHST2, CIITA, CISH, CLDN1, CLDN4, CLU, CLYBL, CMKLR1, CNN2, CNOT6L, COBL, COL16A1, COL4A6, COL6A1, COQ3, COQ7, COX6C, CPED1, CRACD, CREB5, CRELD2, CRISPLD2, CSDC2, CSF1, CSGALNACT1, CSRNP1, CSRP2, CTNNAL1, CTNNBIP1, CTNND1, CTNND2, CTSZ, CTTNBP2, CXCL2, CXCR4, CYB5B, CYB5R2, DAPK2, DCLK1, DDAH1, DDIT3, DDX60, DDX60L, DENND1A, DENND2B, DENND6B, DERA, DGKI, DHRS7, DIO2, DIP2C, DISC1, DLX3, DNAH14, DNAJC1, DNAJC19, DNER, DUSP2, DUSP4, DZIP3, ECEL1, ECHDC3, EEIG1, EEIG2, EFCAB11, EFNA2, EGFL7, EHHADH, ELK3, ELMOD2, ELP6, EMB, EML1, EML2, EML6, ENC1, ENO2, EPB41L4B, EPGN, EPHA2, EPHA6, EPHA7, EPHB6, EPHX1, EPPK1, EPSTI1, ERAP2, ERBB4, ERMARD, ESYT3, ETS1, EVI5L, EXD3, EYS, F12, FA2H, FAH, FAM50B, FAM89A, FAS, FBF1, FBLN2, FBXL17, FBXL4, FBXO41, FCHO1, FERMT2, FGF12, FGGY, FGR, FHIT, FHOD3, FLRT3, FMN1, FMNL2, FOXC2, FOXD1, FOXF1, FOXL1, FOXO1, FOXP1, FPGT, FRAT2, FRK, FRMD3, FRMD6, FSTL4, FURIN, FZD8, G0S2, GABRB1, GABRG2, GAD1, GALNT13, GALNT3, GAP43, GATA2, GATA6, GBE1, GBGT1, GBP1, GBP2, GCH1, GCNT4, GCSH, GDAP1, GDF15, GFPT2, GJB3, GJC2, GLYCTK, GPM6B, GPR156, GPR3, GPR37, GRAMD1A, GRAMD1C, GRID1, GSAP, H1-1, H3C1, H4C12, H6PD, HACE1, HAS2, HECA, HECTD2, HECW2, HENMT1, HHIPL1, HIBADH, HIVEP3, HLA-A, HLF, HMGCR, HNF4A, HORMAD1, HOXB13, HOXB6, HOXB8, HOXB9, HOXD10, HOXD13, HOXD9, HS3ST5, HS6ST3, HSD17B12, HSF2, HSPA1L, HSPA2, HTR2C, HTRA1, ICAM1, ID1, ID2, IFFO2, IFI16, IFITM1, IFITM2, IFT57, IFT81, IGF1, IGF2BP2, IGFBPL1, IGSF3, IKBKE, IKZF2, IL13RA1, IL15, IL1RAP, IL36R, IL4R, IL6, IL7, IL7R, IMMP2L, IMPACT, INHBA, INO80C, INPP4B, IRAK3, IRX3, IRX5, ISG20, ITGA11, ITGA2, ITGB3, ITGB4, JAKMIP1, JMY, JPH2, JPH3, JUNB, KCNH5, KCNIP4, KCNJ12, KCNJ15, KCNJ6, KCNMA1, KCNU1, KCTD18, KDM7A, KDSR, KHDRBS3, KIAA0040, KIAA0232, KIF21B, KIF26A, KIF9, KIFC3, KLF3, KLF4, KLF9, KLHL27, KLHL31, KLHL36, KLHL41, KLRC1, KLRG2, KLRK1, KREMEN2, KYNU, L3MBTL3, LACC1, LAMA1, LAMC2, LAP3, LDLRAP1, LEPR, LFNG, LGI2, LIF, LINGO1, LIPG, LMBRD2, LRATD1, LRGUK, LRP8, LRRK1, LRRK2, LRRN2, LTBP4, LUZP2, LY6E, LYPLAL1, MAFB, MAML2, MAML3, MAN1C1, MANBA, MAP10, MAP2, MAP3K8, MAPT, MAST4, MB21D2, MBNL3, MBP, MCF2L, MCL1, MDK, MEAK7, MED30, MESP2, MFSD2A, MICALL2, MITF, MKS1, MKX, MLXIPL, MMP15, MNS1, MR1, MTCL1, MUC1, MUTYH, MYADM, MYB, MYO1G, MYO5C, MYRF, NABP1, NALCN, NAMPT, NCAM2, NDUFAF1, NDUFS2, NDUFS4, NDUFV2, NEBL, NEFL, NELL2, NEO1, NETO2, NFATC1, NFKB1, NFKBIE, NFKBIZ, NFU1, NIPSNAP1, NKAIN1, NKAIN3, NKX2-5, NMNAT3, NMRAL1, NMUR2, NOD2, NOG, NOTUM, NOXA1, NPL, NR4A2, NREP, NRG1, NRTN, NT5M, NTNG1, NTSR1, NUDT12, NUPR1, NYAP2, OMA1, ORAI1, OSBPL10, OSBPL6, OTUD7A, P4HA3, PALM2AKAP2, PALMD, PAQR8, PARP16, PAX6, PCDH1, PCDHGA10, PCDHGA9, PCSK1, PCSK9, PDE1C, PDGFB, PDK4, PDLIM3, PDLIM7, PDZD2, PELI3, PGAP4, PGF, PHC2, PHGDH, PID1, PIM3, PITPNC1, PITX2, PKIB, PLCG2, PLCL2, PLCXD3, PLD1, PLEKHF1, PLEKHG1, PLEKHO2, PLIN1, PLK2, PLLP, PLS1, PMAIP1, PMEPA1, PNMA2, PNPLA3, PNRC2, PPP1R2, PPP2R2C, PPP2R3A, PPP2R5B, PRELID2, PRIM1, PRKCE, PRKG1, PRODH, PROS1, PRR5, PRRT3, PRSS16, PRSS23, PRUNE2, PTGER4, PTGR2, PTK2B, PTPRE, PTPRG, PTPRM, PTPRU, R3HDM2, RAB31, RAB3IL1, RAC2, RASEF, RASSF5, RBM14, RBM47, RCN1, REEP1, RELB, RGMA, RHBDD2, RHOBTB1, RIPK2, RNASEL, RND3, RNF122, RNF157, ROBO2, ROR1, RPH3AL, RTEL1, RUNDC3B, RYR2, S100A16, SALL1, SAMD4A, SATB2, SCAMP1, SCAMP5, SCARA5, SCARB1, SCN4A, SDC3, SDC4, SDCCAG8, SDHAF3, SDK1, SECISBP2, SEL1L3, SEMA3D, SEMA4B, SEMA4C, SEMA4D, SEMA5A, SEMA5B, SERINC2, SERPINE2, SERTM1, SFMBT2, SH2B3, SH3BP1, SH3RF3, SH3TC1, SHB, SIGIRR, SKAP1, SLC10A4, SLC12A7, SLC16A10, SLC16A5, SLC17A9, SLC20A2, SLC29A3, SLC2A13, SLC34A3, SLC38A3, SLC39A11, SLC39A8, SLC43A1, SLC44A5, SLC4A4, SLC8A3, SLC9A2, SLC9A3, SLC9A8, SLFN5, SLX4IP, SMIM10L2B, SMO, SMOC1, SNCG, SNED1, SOCS2, SOCS3, SOWAHC, SP8, SPATA13, SPATA6, SPEG, SPOCD1, SPOCK1, SPOCK3, SPRY2, SPTSSA, SRSF3, SRSF6, ST3GAL1, ST6GAL1, STAMBPL1, STAT5A, STC2, STK33, STK38L, STK39, STX11, STX8, SUCLG2, SULF2, SYNPO, SYT13, TBC1D1, TBX15, TBX2, TBX3, TCF7, TCTN1, TESC, TET1, TGM2, THBS1, TIAM1, TLE4, TLR4, TLX3, TMEM117, TMEM158, TMEM25, TMEM255B, TMEM54, TMEM71, TMT1A, TNFAIP3, TNFAIP8, TNFRSF11B, TNFRSF21, TNFSF11, TNFSF15, TNIK, TNIP3, TNNT1, TNS1, TNS4, TOR4A, TOX, TP53, TP53INP2, TPK1, TPM1, TPPP3, TRA2B, TRAF1, TRANK1, TRAPPC9, TRDMT1, TRIB3, TRIM2, TRIM36, TRPM3, TSPAN1, TSPAN33, TTC12, TTC39B, TTC8, TTLL11, TTLL6, TXNIP, UCHL1, ULK1, UNC5D, UPP1, USP40, VCF2, VCL, VDR, WDR72, WIF1, WIPF1, WNK2, WNT2B, WNT5B, WWTR1, ZBTB7C, ZC3H12C, ZCWPW2, ZDHHC23, ZFHX4, ZNF214, ZNF385A, ZNF512, ZNF695, ZNF718, ZSWIM5

Column: mmc3.xlsx-GeneDownRegulated_Info_8h-Symbol
Caption: Table S3. STAT3 target genes downregulated by 8 h terfenadine or ebastine treatment, related to Figure 6D
Genes (307): ACAD10, ACSS2, ACTA2, ACY1, ADAM11, ADGRL1, ADM, AFF3, AHR, AKAP12, AKAP6, ALDH1B1, ALG10, AMACR, AMIGO2, AQP1, ARGLU1, ARHGAP18, ARHGAP29, ARHGAP42, ARID5B, B4GALNT4, BACH2, BBS2, BBS4, BCL3, BDNF, BMPER, C1RL, CACNB4, CAND2, CAV1, CAV2, CBR4, CCN2, CD274, CD83, CDC42EP2, CDCA7, CDH12, CDH6, CDK18, CFAP263, CITED2, CLDN1, CNN2, COBL, COL16A1, COQ7, CPED1, CRISPLD2, CSDC2, CSF1, CSRNP1, CSRP2, CTNND1, CXCL2, DDAH1, DDX60, DDX60L, DENND2B, DIO2, DISC1, DNAJC19, DUSP14, DUSP4, DUSP5, DZIP3, EED, EFEMP2, EGR1, EGR3, EHD1, EHHADH, ELL2, ELMOD2, ELP6, EPGN, EPHA2, EPPK1, EPSTI1, ERAP2, ERBB4, ERMARD, ETS1, EVI5L, EXT1, FAM50B, FAS, FBF1, FERMT2, FMN1, FNDC3B, FOXC2, FOXL1, FOXP1, FPGT, FRMD6, FSD1L, GABPB1, GADD45B, GALNT13, GBP1, GBP2, GCH1, GDAP1, GFPT2, GJB3, GLIPR1, GLYCTK, GPR37, GSTT2, H6PD, HAS2, HECTD2, HENMT1, HIBADH, HIVEP3, HORMAD1, HSPA2, ICAM1, IFFO2, IFT81, IGF1, IKBKE, IKZF2, IL1RAP, IL4R, IL6, IL7R, IMPACT, INHBA, INO80C, ITGB3, ITGB4, JPH2, JUN, KCNH5, KCTD18, KDM6B, KDM7A, KIF9, KLHL27, KLHL41, L3HYPDH, LACC1, LAMC2, LATS2, LBH, LIF, LMBRD2, LRRC8C, LSAMP, LUZP2, LYPLAL1, LYRM1, MAML2, MAP2, MAP3K8, MAPT, MB21D2, MCL1, MEAK7, MICAL2, MITF, MKS1, MLXIPL, MR1, MUC1, MUTYH, MYADM, MYO5C, MYRF, NABP1, NDUFAF1, NDUFS2, NEBL, NFATC1, NFATC2, NFKB1, NFKBIE, NFKBIZ, NFU1, NGF, NIPSNAP1, NKX2-5, NMRAL1, NOTUM, NREP, NRG1, NTNG1, NUDT12, OMA1, PALM2AKAP2, PALMD, PCSK1, PDE1C, PDGFB, PDLIM3, PDLIM7, PLCL2, PLD1, PLK2, PLS1, PNRC2, PPP1R15B, PPP2R5B, PRELID2, PRKCH, PRRT3, PTGER4, PTGR2, PTK2B, PTPRB, PTPRE, R3HDM2, RAPGEF2, RBM14, RBM47, RELB, RHOBTB1, RIGI, RIN2, RND3, RNF150, ROR1, RTEL1, RUSC2, S1PR1, SAMD4A, SCAMP5, SDC4, SDHAF3, SECISBP2, SEMA3C, SEMA3D, SH3BP1, SHB, SLC16A5, SLC20A2, SLC30A1, SLC38A3, SLC44A5, SLC6A2, SLC9A2, SLC9A8, SLFN5, SLX4IP, SNCG, SOX4, SPEG, SPOCD1, SPTSSA, SRSF3, SRSF6, ST3GAL1, STAMBPL1, STAT5A, STK38L, STK39, STX11, SYNPO, TGM2, THBS1, TLE4, TLR4, TMEM158, TMEM25, TMEM54, TMT1A, TNFAIP1, TNFAIP3, TNFAIP8, TNFRSF21, TNIK, TNIP3, TNS1, TNS4, TOX, TP53, TP53INP2, TPM1, TPPP3, TRA2B, TRAF1, TRAPPC9, TRDMT1, TRIB1, TRIO, TSC22D2, TTC12, TTC39B, TTC8, TXNIP, USP40, VAMP1, VCF2, VCL, VEGFC, VMP1, WIF1, WWTR1, ZC3H12A, ZC3H12C, ZFP36, ZNF385A, ZNF512
